Paper: PMC12748111
Source: Rummagene, which extracts columns of genes from supplementary tables. Genes are given as human symbols even where the study used another organism, and not in the table's order.

Column: 428_2025_Article_4252.nxml-Table_1-Gene
Genes (10): TERT, TET2, ARID1B, DNMT3A, PTEN, NOTCH1, OR5L1, SDHA, KDM6A, C8B
